Gene lists read by software from the paper's tables and supplementary files (Rummagene). Names were converted to human gene symbols, whatever the organism studied; row order is not kept.

Genes (5): GRIN2B ITIH2 JARID2 NPR3 TMEM86A
Column: der391.nxml--Gene
Caption: the effect allele/genotype were compared for all variants tested. Interestingly, as shown in Table **IV**  Associations between FSH- and AMH-related SNPs and AFC in African American and Caucasian womenMYADMLTPRXLTMEM86AITIH2GRIN2BNPR3JARID2

Paper: PMC3258032
